Paper: PMC12439815
Source: Rummagene, which extracts columns of genes from supplementary tables. Genes are given as human symbols even where the study used another organism, and not in the table's order.

Column: cmar-17-1961.nxml-Table_1-Antibody
Genes (10): ALK CD274 CD34 KRT7 SALL4 SMARCA2 SMARCA4 SMARCB1 SOX2 TP53
